Paper: PMC11106907
Source: Rummagene, which extracts columns of genes from supplementary tables. Genes are given as human symbols even where the study used another organism, and not in the table's order.

Column: 12864_2024_10345_MOESM11_ESM.docx-0-Gene_name
Genes (10): PMEL, GAPDH, CCDC80, IPO13, ADAMTS2, CYB5A, SMIM10L1, COL3A1, GPX3, COL1A2
